Paper: PMC11043407
Source: Rummagene, which extracts columns of genes from supplementary tables. Genes are given as human symbols even where the study used another organism, and not in the table's order.

Column: 41467_2024_47800_MOESM12_ESM.xlsx-Figure_4-Holm-Sidak_s_multiple_comparisons_test
Genes (8): ATM, BCR, DNMT1, FANCF, NCOR2, NF1, PPP1R12C, USH2A

Column: 41467_2024_47800_MOESM12_ESM.xlsx-Supplementary_Figure_5-Supplementary_Figure_5a; 41467_2024_47800_MOESM12_ESM.xlsx-Supplementary_Figure_5-Supplementary_Figure_5b
Genes (14): B2M, BCR, CACNA2D4, CXCR4, DNMT1, EMX1, FANCF, FAS, HBB, HBG1, HPRT1, IL2RG, NCOR2, ZSCAN2

Column: 41467_2024_47800_MOESM12_ESM.xlsx-Supplementary_Figure_10-Fig_S10b
Genes (5): BCR, DNMT1, NCOR2, RHO, USH2A
